Paper: PMC4759121
Source: Rummagene, which extracts columns of genes from supplementary tables. Genes are given as human symbols even where the study used another organism, and not in the table's order.

Column: main.nxml--Gene
Caption: to confirm dual diagnosis and to determine a better course of treatment (Table 1, **Table 2**)  Analyzed gene mutationsRYR2SCN5ACACNA1CCACNB2CACNA2D1SCN1BSCN3BGPD1LKCND3KCNJ8KCNE3KCNE4KCNE5SCN10AMOG1 (RANGRF)DSPPKP2DSG2DSC2JUP
Genes (19): PKP2 SCN3B GPD1L SCN10A DSG2 JUP SCN1B KCND3 RYR2 DSC2 KCNE3 CACNB2 CACNA1C SCN5A KCNE4 CACNA2D1 KCNE5 DSP KCNJ8
